Paper: PMC5742186
Source: Rummagene, which extracts columns of genes from supplementary tables. Genes are given as human symbols even where the study used another organism, and not in the table's order.

Column: fgene-08-00224.nxml--Gene
Caption: for association between PR interval candidate genes and different phenotypes are summarized in Table **3**  Gene-based association resultsSLC8A1MEIS1ITGA9SCN5ASCN10AARHGAP24NKX2-5CAV2CAV1WNT11SOX5TBX3TBX5
Genes (13): ARHGAP24, CAV1, CAV2, ITGA9, MEIS1, NKX2-5, SCN10A, SCN5A, SLC8A1, SOX5, TBX3, TBX5, WNT11
